Paper: PMC3989345
Source: Rummagene, which extracts columns of genes from supplementary tables. Genes are given as human symbols even where the study used another organism, and not in the table's order.

Column: pone.0094902.pdf-0-Gene
Genes (6): PPID, FBP1, PCK2, PCK1, ACTB, HIBADH
